Paper: PMC9626418
Gene lists read by software from the paper's tables and supplementary files (Rummagene). Names were converted to human gene symbols, whatever the organism studied; row order is not kept.

Column: 40291_2022_612_MOESM1_ESM.docx-1-Table_S2_Pathogenic_alterations_detected_by_NGS_1
Caption: Supplementary file1 (DOCX 16 KB)
Genes (7): EGFR, PIK3CA, ERBB2, TP53, KRAS, IDH1, BRAF
